Gene lists read by software from the paper's tables and supplementary files (Rummagene). Names were converted to human gene symbols, whatever the organism studied; row order is not kept.

Genes (32): CES2, DNAH6, FCAR, GALNT3, GPX8, HSCB, HTN1, HTN3, JHY, KLHL28, LEP, MBD4, MBTD1, MRPL57, MYO3B, PCDHB9, PCYOX1, PHAX, PLA2G2D, PRB1, PTGR2, RASSF6, RHBDL2, SNAPC1, SPN, SSTR2, TBC1D32, TDRD1, TMEM106A, TNFSF15, ZNF557, ZNF860
Column: pone.0068983.s002.xlsx-CP_PMN-O_top_up-regulated_genes-Unnamed_1
Caption: differentially expressed genes in PMN-O between Healthy and CP patients can be found in **File S1**  List of top 50 differentially expressed genes in PMN-O between Healthy and CP patients.(XLSX)  Click here for additional data file

Genes (44): ABCG1, ACVR1B, ANKRD49, ASB8, ASNSD1, CAMP, CAT, CCR3, CUL4B, CYP27A1, DGAT2, EIF1AY, EPHB1, GAPT, GGPS1, GPR160, GRN, H2BC5, HDAC2, HSPA1L, IRF2BPL, IWS1, MCTP1, MOB4, ORM1, OSBPL9, OSTM1, OXR1, PANK2, PDZD8, PELO, PRDM1, PRMT5, RAB22A, RASSF5, RNASE6, RPP25L, SNX20, TGFA, TRAF3IP2, UBASH3B, VCF1, YWHAZ, ZCCHC9
Column: pone.0068983.s002.xlsx-H_PMN-O_top_up-regulated_genes-Unnamed_1

Genes (116): ADGRG1, ARHGEF3, ARL5B, BTG2, CCL3, CCL3L1, CCL3L3, CCL4L1, CCL4L2, CCL5, CCM2, CD247, CD3D, CD52, CD6, CD69, CD83, CD8A, CDC25B, CDKN1A, CLC, CLSTN1, COMMD7, COXFA4L3, CRNN, CSRNP1, CX3CR1, CXCL8, CYP4B1, DCUN1D3, DDIT4, DNMT1, EGR1, EGR2, EIF4A3, ESYT1, ETS1, EVL, FCER1A, FDCSP, FGFBP2, FTH1, G0S2, GADD45B, GIMAP6, GIMAP7, GLA, GNLY, GPR84, GSTM1, GTPBP6, GZMA, GZMB, GZMH, HCAR2, HCAR3, HCFC1, HPS6, HSPA1B, HTN3, ICAM2, IER3, IL1A, IL1B, IL1RN, IL2RB, IL32, IL7R, IMP3, KIR2DL3, KRT13, KRT6A, LFNG, MAFF, MRPS12, MTSS1, NFKBIZ, NKG7, NLRP3, NXT1, OLR1, OSM, OXLD1, PDE4B, PFKFB3, PHACTR1, PLAC8, PLAU, PLAUR, PPBP, PRF1, PRSS33, PTGDR2, PTGS2, RNASE3, RPS27, RUNX3, S1PR5, SAMSN1, SLC25A24, SNRPF, SOCS3, SPRR1A, SPRR2A, SPRR2D, SPRR2F, SPRR3, ST6GAL1, STARD7, STXBP6, SUMF2, TAF1C, TNFAIP3, TSPAN32, URI1, ZNF93
Column: pone.0068983.s002.xlsx-PMN-B_vs_PMN-O_CP_Genes_list-Unnamed_1

Paper: PMC3708893
